Paper: PMC6552666
Gene lists read by software from the paper's tables and supplementary files (Rummagene). Names were converted to human gene symbols, whatever the organism studied; row order is not kept.

Column: v1.xml-Table_1-Coordinate_bp
Genes (25): PRKAR1B, ALLC, HNRNPH1, KAT2B, RNASEH1, SLC35E3, TMEM59L, RHEBL1, UNC5C, FAM20C, SCARF2, CRACR2A, DHCR7, TRIM36, SLC38A12, GALNT2, ITGA2, DAPK2, FAM50B, INSIG2, CDC42EP5, TCEA3, RNF220, ANKRD30A, RNF17
